Paper: PMC3178723
Gene lists read by software from the paper's tables and supplementary files (Rummagene). Names were converted to human gene symbols, whatever the organism studied; row order is not kept.

Column: v1.xml-Table_2-Gene
Genes (12): CCNH, DDB2, ERCC2, ERCC6, GTF2H1, ING2, MNAT1, OCA2, RAD23B, RPA1, XPA, XPC

Column: v1.xml-Table_3-Gene
Genes (5): CCNH, DDB2, GTF2H1, ING2, RPA1

Column: v1.xml-Table_4-Gene
Genes (9): DDB2, ERCC2, ERCC4, ERCC6, ERCC8, MNAT1, RPA1, XAB2, XPA
